Paper: PMC8688682
Source: Rummagene, which extracts columns of genes from supplementary tables. Genes are given as human symbols even where the study used another organism, and not in the table's order.

Column: 12079_2021_628_MOESM1_ESM.docx-1-Antibody
Caption: Supplementary file 1 (DOCX 27 KB)
Genes (13): AQP3 AQP9 AR CFTR DMRT1 ESR1 FGF4 GATA4 NR0B1 NR6A1 PAX8 SF1 WT1
